Paper: PMC11349694
Gene lists read by software from the paper's tables and supplementary files (Rummagene). Names were converted to human gene symbols, whatever the organism studied; row order is not kept.

Column: fped-12-1419495.nxml-Table_2-Gene
Genes (16): DMD, CDKL5, HLCS, GLB1, TSC2, EDA, PLA2G6, SNRPN, CYP21A2, POR, ABCC8, MMACHC, PAH, NIPBL, MMUT, SMN1
